Source: Rummagene, which extracts columns of genes from supplementary tables. Genes are given as human symbols even where the study used another organism, and not in the table's order.

Genes (103): GALT, PASK, RBL1, GCNT4, TESPA1, MAP4K4, ZBED3, CCDC141, RIN3, NOL11, AEBP1, FNIP2, CNKSR2, IL6ST, EDEM3, CYSLTR1, LETM2, GNG8, CD55, GATA3, PTGDR2, KRT2, MRC2, GOLGA7, ICOS, SLC25A33, KIF5B, HS3ST3B1, SPINT2, UBXN2A, R3HDM4, MAN1C1, EVI2A, PUM1, IKZF2, BEND5, FHIT, CDO1, SELL, HEATR5B, ASAP1, NET1, CCND1, CACNA1I, ALS2CL, S1PR1, TAB3, LPAR2, PKP2, ARMCX4, PPP1R9B, TRIM16, GNA11, CLIP3, STK4, GCOM1, NDUFAF7, MICU3, TNFSF11, SNED1, NDFIP2, BCAS4, LAPTM4A, SLFN5, PRKCA, AKAP12, IL4R, IL16, ENDOD1, RHBDD2, SLC22A23, LEF1, CDHR3, RILPL2, JAKMIP3, IL11RA, DLX2, SBNO2, KLF5, SESN3, DCP2, ADGRE1, DENND5A, KLF7, NDFIP1, TNNC1, SGSM3, TMEM201, CADM1, MASTL, VIPR1, ARMH1, SARAF, SLC40A1, AXIN2, PTK2, CD8B, ANKRD26, PLXDC1, CRLF2, KCNQ1, FXYD5, DBH
Column: jciinsight-10-177373-s098.xlsx-Th2-Th2_up

Genes (13): ITGAE, CXCR6, CA10, IL23R, CRTAM, IL2, ITGA1, KCNK5, RGS1, DUSP6, CXCL13, IL10, PDCD1
Column: jciinsight-10-177373-s098.xlsx-Trm-Trm_up

Genes (17): NSG1, TTYH2, SBK1, RIPOR2, KLF2, PTGDS, S1PR1, TTC16, STK38, NPDC1, KRT73, SOX13, CX3CR1, TSPAN18, SELL, KRT72, KLF3
Column: jciinsight-10-177373-s098.xlsx-Trm-Trm_down

Genes (1039): ADD3, LYN, CCND3, TCEANC, CARD6, PLAC8, SELL, GSTP1, SLC8B1, IPCEF1, CD63, ARHGAP5, PATJ, CHCHD4, TBX21, CCDC66, OXNAD1, MT-CO1, PEPD, ELOF1, SLCO4C1, SERTAD1, FBLN5, CDKN1A, CYC1, PPIF, MYL12A, HSPA8, SLC25A17, HLA-A, PTPRC, TRADD, UCK2, DDX47, OAZ1, EIF2A, AHNAK, HSD17B11, IQGAP2, CSGALNACT1, IFI27L2, KCNMB4, TM2D3, ZNF654, ABI3, NPRL2, PATL2, TOMM7, EEF2, CRIPT, ADGRG5, CDC42EP3, MXD4, TAX1BP3, FGR, ZNF416, GGH, ERCC8, ID3, UXT, CST3, PPIB, CD47, RANBP1, NME8, FKBP11, MAML2, TBCCD1, PPP1R7, COX8A, ZBTB5, HLA-F, IMMP2L, FEZ1, LIMD2, IFNG, GNB2, COXFA4, XCL2, SH2B3, IFT38, ENPP4, PSMC4, MIEN1, S100A6, CD81, CORO1A, SCP2, FOXP1, JPT1, RHBDF2, NPM1, CEBPD, RACK1, TLN1, WDR83OS, MT-ND5, TRAPPC6A, CCR4, TCEA3, IFNGR1, SOD1, WDR1, FAM131A, DENND1C, NAA50, PLEKHM3, DLGAP5, ARPC1B, RAC2, TBC1D25, CD44, TBC1D23, RBM41, KLRG1, CD28, CAPZB, GSTK1, CD55, NUSAP1, DDX18, EIF3H, GIMAP7, ASB13, ZNF513, TAF1C, F2R, TBC1D31, FAM50B, ACOX1, DHODH, GPX4, PTRH2, FN3K, RNF166, ISG20, CD99, PDK1, TXNIP, EEIG1, CNBP, PSMB2, HOOK1, SIGLEC9, SLC25A14, TYMS, IL2RB, EIF3L, JAML, AP3M2, CTSL, CD244, CYRIB, DUT, ANKRD12, HERPUD1, IDI1, FCER1G, IKZF4, PARP16, GIMAP5, RDX, TSTD1, PYHIN1, C12orf75, DNAJA3, EXT2, ITGA4, PSMB10, CPNE2, UBALD2, PTPRCAP, NINJ1, SERF2, SFXN1, CTSW, CYBA, CD3E, CYB561D2, H1-4, DNPH1, GNPNAT1, UBE2L6, NHERF1, SUN2, CHST12, SYNE1, GZMB, CLEC2D, SPINK2, LYG1, RAB9A, MRPL35, IQCH, PIM1, OSBPL5, RUNX3, PPP1R2, CMC1, TK1, PHC1, RGS9, STMN3, IL4R, BRI3, TCP11L2, CD82, HS3ST3B1, ARPC5, A1BG, JSRP1, COL6A2, USP28, TSPAN2, SRSF5, DOK2, RNF167, SNN, MT-CO2, RAB3GAP1, JAKMIP1, CFAP36, RNF213, CCNI, SORL1, LRWD1, TMEM101, TRIP6, POLR2K, ARHGEF12, QDPR, SKAP2, PSEN2, TNFSF10, RIPK2, LAMTOR2, TRIB2, VASP, ATP1B3, PTGES3, ZNF331, IGBP1, TSEN54, IL2RG, ANK3, ARMH1, NACA, FAM185A, TOX, HAUS3, LY6E, PTPRE, TTC38, SF1, MT-ND2, USP3, C1orf162, MT1E, RAP2A, GZMK, FGL2, PNISR, ITGB2, YBX1, APOBR, ARPC3, FCRL6, VSIG1, EIF1, SLC2A3, SON, LAIR1, USP10, U2AF1L4, MMP23B, CD300A, AKIRIN1, ANKRD13C, UTP14A, CASP4, NOSIP, STMN1, HCST, KNL1, CD160, TXK, SLC4A4, GET3, LAG3, DRAP1, BPGM, B2M, AP1S2, ANXA2, ADTRP, PIKFYVE, HMGB2, CCR7, SEC62, ZEB1, USP36, ANXA6, ADRB2, COG8, APP, TAP1, MSANTD2, PIK3R4, HLA-DRB1, RALGDS, MKI67, KHDRBS1, EEF1A1, AKR1C3, NDUFC2, STAM, CAPG, SAMD3, JAKMIP2, PYROXD2, ARPC2, AIF1, FBLN7, PSENEN, SPINT2, PRR5L, AK5, ZNF17, FAU, UBL5, CTSC, POLRMT, NDUFS6, AQP3, ITGB7, ZNF439, ZBED5, SUB1, GBP5, ACAA2, NDUFS5, CALR, RGS10, EEF1D, VPS37B, GPR183, SYTL3, PDGFD, CATSPER2, ABLIM1, APOBEC3G, TAGAP, PIK3IP1, BTG2, TTLL1, ADNP2, ITGAL, PKM, VCL, CX3CR1, MYBL1, IFNGR2, ATXN7L3B, AASDH, KRT1, FCGR3A, ZNF671, SIRT2, TESC, ATP5MG, RASSF1, S100A4, SPN, STXBP3, GFI1, SLC40A1, PSMB3, UBXN1, MFGE8, TBCB, CCNG1, NTHL1, CST7, RGL4, APOBEC3H, ZBP1, CD7, COMMD8, SIT1, RAB27A, KDSR, LILRB1, CDK2AP2, MT-CO3, DSTN, APOL6, RSL24D1, NUDT22, CCDC88C, BLOC1S1, PARP8, CYLD, LASP1, ANXA1, HNRNPA1, TCF7, IDH2, SMCHD1, PLEKHB1, SYTL2, RNF130, SYPL1, ABCE1, CD226, EEPD1, CXCR4, CFP, PRF1, NEDD8, PASK, SVIP, LLGL2, TRAPPC1, SLC25A6, HLA-E, C11orf21, PHLDB2, TUBB4B, JUN, YJU2, DDX24, AKR1B1, ID2, KCNA3, LIMS1, HLA-DPB1, MAP3K8, NUDT1, NELL2, APOBEC3C, CCR10, ARAP2, EOMES, GLIPR2, SREBF1, ZCWPW1, DYNLL1, REL, EBP, HLA-DQA1, LSP1, PABPC1, TNFRSF4, P4HB, TESPA1, COX6A1, MSANTD4, ELF1, PROK2, MGAT4A, MKNK2, GLO1, BSG, MYO1G, MCRIP2, TTC39C, RAB27B, GCC2, TGFBR3, PPP1R18, HLA-C, IL18RAP, IL7R, PCSK1N, SNX9, DGCR6L, RHOC, ST13, RNASET2, ADGRE1, DOCK11, FBXO8, TAPBPL, DNM2, STX16, PEBP1, SNRPB, SETD9, EPHX4, BTF3, UNC45A, FCMR, ADPRM, ITGAM, EPHB6, PTPN4, ZDHHC24, ARL5A, HINT1, CHMP7, PLEKHG3, PRSS23, CHD9, LACC1, LDLRAP1, TRABD2A, LPCAT1, HSBP1L1, STK10, HNRNPL, ARID5B, GNGT2, FHIT, ATP5MC1, SLC27A3, ETV2, PLAAT3, PRMT2, EIF3D, MT2A, NDUFB2, GP1BA, CARD16, RAB33B, COL18A1, FTH1, CEACAM1, ZBTB16, PLP2, FBXO21, IST1, TMED9, NCF1, ASCL2, ZNF101, TINF2, GNG2, ZNF236, KLHDC1, PTMS, MYDGF, VAMP5, CRIP2, UBC, MCUB, SERTAD3, CD320, FHAD1, CD58, EIF3F, MRPL39, CCDC107, C1orf21, LRRC8B, TIAM1, LGALS3BP, ATRN, KLC4, RASAL3, PSAP, SESN1, CD3D, CFL1, PREPL, PSMD8, INPP4B, LITAF, CAST, HSP90AB1, BCL7A, DGKA, KLRD1, TRIM25, CCL4, ANP32B, GNA12, RCAN3, POMP, RIPK1, HLA-DPA1, NR2F6, OSTF1, DIAPH1, APOBEC3B, SRRT, TXN, PPIA, HNRNPA0, BTG1, MAL, ZNF146, BIN2, ENDOD1, NKG7, SSBP4, FOXM1, THUMPD3, CERS5, TYROBP, MIF4GD, LINS1, IL32, CNFN, PIM3, SMDT1, COPE, CCL3, SERP1, PNRC1, FXYD5, HLA-DQA2, CD27, PRELID1, COTL1, ZFAND1, NBL1, STAT3, BEX3, GPR82, RAB37, CAP1, PARD6B, CCL5, PRKRA, IKZF1, BOLA3, GALNT3, GALNT10, ARPC4, UGCG, PSME2, LEF1, TUBA1B, CD69, S1PR5, NAP1L1, GSPT1, NUGGC, ADGRG1, WDR43, GZMH, HSP90B1, TMEM106B, GZMM, ZEB2, OXA1L, PYCARD, CCR6, PTMA, CLN5, SYNJ2, UBASH3B, THEMIS, GMNN, NIPAL3, TMEM123, CD53, PUSL1, BST2, SGTB, ITGA6, SRGN, CYTH3, CKLF, MIF, IL6ST, MATK, JUNB, RSL1D1, IRF1, KIF5C, CCDC28B, ZNF597, LPAR6, MANF, ZNF444, MPRIP, TTC4, ARPP19, FOSL2, HMGA1, TAF9, TRPT1, ACTN4, ENC1, GNLY, MRPL10, CTSD, ACTB, IL7, TMEM109, LTB, MRPS33, AOAH, LYAR, STOM, DUSP2, SPON2, GIMAP1, DDX21, GNAI2, SUN1, HMGN3, MYL6, PTP4A2, CYSLTR1, RIC8A, CCDC117, PPA1, TMSB4X, CDHR3, HIVEP1, ST3GAL5, SH2D2A, APMAP, ERRFI1, CCDC141, H2AZ1, TNFRSF25, FAM167B, CLIC1, EFHD2, COX7C, ARRB2, RHOH, PSME1, COX4I1, TPRG1, EPS15, CD37, RABAC1, TNFRSF9, KLRF1, UBE2B, PYGO2, SLC4A5, MT-ND3, TFDP2, FLT3LG, ARHGEF10, MRPS35, H1-5, ZSCAN18, RB1CC1, ICOS, CEP57, EIF4B, IFITM2, EIF3E, EML5, LDHB, NME1, YPEL1, NPM3, ZMYM2, TTC16, NFKBIA, LSR, CFH, RTKN2, SPCS2, ZBTB38, SRSF9, CD52, PAXX, CD6, PRKCB, SUSD4, RHOA, CHMP3, DTHD1, FGFBP2, LEPROTL1, R3HCC1, KLF3, PPP2R2B, IL23A, CD2, CAPN2, CDK20, WDR7, SRP14, SLC15A4, SH3YL1, CALM1, HLA-DRB5, RNF138, GFER, KCTD20, PPP1CC, PFDN5, NQO2, SENP1, DPM1, SELENOS, CLIC3, UQCRB, BEX4, SLC12A4, CCDC77, KIF19, ST6GALNAC1, TTC3, TSHZ2, PLEKHF1, ATP6V1G1, COMMD6, MYC, CMPK1, EIF3M, NPDC1, TMIGD2, ZNF260, TNFAIP8, TMEM50A, UTS2, DNAJC1, CSDE1, NOP53, POLG2, CD74, ZNF683, FBXW5, MON2, UBB, PSMB8, GUK1, CLDND1, BTF3L4, OAT, PCGF6, CEP78, GCSAM, EPB41, MCM8, EIF4A2, MYO1F, OASL, BCAS4, MSN, FBXL18, KLHL28, EIF3K, ARHGAP15, DBI, C1QBP, CLTB, POGLUT3, MYL12B, CBX3, TPST2, IL10RA, TECR, LST1, TPM3, ATP6V0E2, SLC35D4, STK32C, SH3PXD2A, ABHD17A, C3AR1, PDIA3, TNIP1, NFKBIZ, PTPN7, CAMK4, PSMB9, UBE2D3, ZCCHC7, MAP3K1, S100A11, NECAP2, TPM4, TPT1, PLEK, SLC20A1, LTB4R, TRAT1, RAI14, DRAM1, NMT2, HRH2, VIM, LEPR, ARL4C, SRSF3, ZNF181, SELENOM, ITM2B, PTGDR, CES4A, RETREG1, SLAMF7, LGALS1, HOPX, NDUFB10, SARAF, IL2RA, GPR65, LAIR2, SRI, SOD2, PI16, HSCB, GTF3C6, TSLIG1, BLTP3B, CMTM8, SESN3, FCN1, WNT10A, DPP4, SPART, EVI2B, FYB1, TTN, GSAP, EPHX2, PRKCA, RAN, SATB1, CEP104, PABPC4, KAT2B, PKIA, SIRPG, NPC1, SYCP2, RGS3, S100A10, SUSD3, C8orf76, ANKRD13A, CHN2, EEF1B2, TBC1D4, CHURC1, FLNA, RAB5IF, DUSP28, USP53, TSPAN32, MXD1, ESD, ILK, PODXL2, BCL2, SEC24A, HMGB1, ARHGEF18, PCLAF, PTRH1, ADA, ARPC5L, LTV1, CORO1B, L3MBTL4, MAGEF1, LATS2, PSIP1, GZMA, HLA-DRA, SBDS, RAB29, TBC1D20, RIC3, TMPRSS3, UXS1, POLR2L, AGMAT, B4GALT5, PIM2, HAUS5, BHLHE40, PCID2, TRAF3IP3, ANKRD55, CD3G, CISD3, PPP2R5C, RBMX, SERINC5, PARP12, SERPINB6, STT3B, GCHFR, EMP3, PPP1CA, SOCS3, ATG4A, RGCC, SH3BP2, YWHAQ, USP15, IL6R, MYO6, GLT8D1, NUDT5, NOVA1, ATP8A1, NDUFB7, LETM1, PLAAT4, AGTRAP, FOS, PAG1, PCGF5, R3HDM4, MEOX1, CIRBP, TOR2A, SLC25A20, HAPLN3, ARID5A, ACTN1, GNG5, BEX2, TIAM2, EIF2S3, SH3BGRL3, GAPDH, TWF1, LCP1, HLA-B, MAP9, NFKB1, DHRS7, ARHGEF28, HLA-DQB1, FBXO6, RAP1B, PFN1, SYNE2, ATP2B4, BIRC3, UBA52, HSPD1, DARS1, RCN1
Column: jciinsight-10-177373-s102.xlsx-CD4_Blood_shared_vs_non-shared-Differential_expression_DE_gene_analysis_of_cells_with_shared_verus_non-shared_TCR

Genes (544): ARHGAP15, TCEA3, CDKN2A, SIRPG, FTL, P2RY11, TXNIP, DRAP1, CST3, DCTN3, MACF1, ATP5F1C, URGCP, IL2RA, FAU, CIRBP, OAZ1, PLAAT4, RCAN3, GATA3, SMS, HABP4, CAP1, TTC3, HLA-DRB5, SERF2, CD3D, LEPROTL1, PTPN18, PIM2, LCP1, BCL2, UBALD2, ZBTB16, VCP, CAMK4, SLAMF7, MGAT4A, ATP5MF, PLEK, AIRE, HLA-DRB1, PPP1CA, CXCR4, CCNI, C20orf204, IDH2, SIT1, LILRB1, NOP10, SUSD4, FOXP1, EIF3D, ITM2A, CALM1, CD52, PDE3B, NAP1L1, ITGB2, PFDN5, CASP3, ADGRG1, TMSB4X, PCNA, PLP2, ZNF101, SYNE1, RTKN2, GAPDH, DPP4, EGLN3, RAC2, SAMD9L, FLT3LG, AK5, SRSF5, NINJ2, RSL1D1, SOCS3, KIF19, KLRC2, LAMTOR2, CD63, STK17B, ACTN1, MYL12A, SUPT4H1, JPT1, PTMA, GNG2, RHOA, EIF3F, ZEB2, TNFRSF25, MYL12B, FERMT3, DOK2, CLIC1, FXYD7, GLRX, MORF4L2, RHOC, PPP4C, MT1E, IL2RG, PFN1, NDUFB2, PIK3IP1, ARMH1, SELENOT, CD27, FBL, EEF1D, CCDC28B, F2R, CCL4, ASCL2, SVIL, TTN, STXBP1, LRRN3, TCF7, REG4, ACTG1, DTHD1, RAP1B, SH3YL1, COMMD6, LSP1, TOX, MYO1F, SESN3, PYHIN1, OSTF1, PI16, NPTN, TXK, TMEM14C, EIF2S3, TTC38, IFI35, NELL2, BORCS6, HLA-DPA1, TXNDC9, S100B, EEF2, TESPA1, WDR1, TIAM1, SAMD3, RGCC, SH3KBP1, CCDC107, KLRF1, PDCD4, MRPS6, EIF1, CD7, TSR2, CYBA, C12orf75, TBX21, SH3BGRL3, KLC2, SBDS, ACTR3, SNRPG, ITGAL, MIEN1, PTTG1, RGMB, ZCCHC7, GZMH, IER2, TSPO, HLA-A, HCST, PAG1, SARAF, HSP90AB1, ARPC5, RSL24D1, GIMAP4, IRS2, SLC47A1, MT-ND3, FGFBP2, NKG7, MYL6, RETREG1, PSMB8, EMP3, GZMA, TMEM243, DEK, NPM1, IFNGR2, SRGN, PROK2, DYNLL1, ATP2B1, ECRG4, COX7B, PPIA, OASL, FBLN5, MSH6, BTG1, JAML, JUNB, HNRNPF, FCRL6, LSR, AKIRIN1, MIF, PPA1, CYC1, KLRD1, CYB561D2, IL32, COX4I1, CAPG, CD8A, ADTRP, TNFRSF4, DDX24, ATF7IP2, TSNAX, WNT7A, NSA2, RIPOR2, BTF3, CXCL16, GZMB, CD74, TRAP1, KLRB1, LPCAT1, ARPC1B, KLF7, FLNA, FUT7, LAMTOR5, IKZF2, ZNF331, RAB3GAP1, EIF3G, MT-ND5, OXNAD1, LTB, CCNG1, FAM229B, TOMM7, YWHAQ, MT-CO2, YBX1, S1PR5, PRSS23, PCSK1N, CD53, UFD1, PTPRC, KLRC1, C1orf162, PRF1, CFL1, LST1, LITAF, IL6R, ST13, PSMB9, BIRC3, SINHCAF, ZAP70, SATB1, SCML4, NPRL2, ABI3, SPINK2, MYC, IFT25, CD247, COMT, XBP1, SUCLG1, NCR3, CCR10, TMEM123, MAML2, LDHB, ZC3H12D, MPRIP, TNFAIP3, CYLD, HLA-DQA1, ATP5F1E, MAP3K13, CX3CR1, CTSC, GZMK, CD9, CEP68, PATJ, RAN, ALOX5AP, PLAAT3, EEF1B2, DUSP1, CCR7, FOS, CHST12, CLMB, NSG1, SDHC, SNX9, ADA, USP53, INPP4B, SELL, SLC1A7, CD69, PTGDR, ADAMTS1, DECR1, PABPC1, CCL5, HLA-DRA, ARL6IP1, SCML1, ALKBH7, SLC2A3, CST7, PSME2, NHERF1, DNAJC1, CLIC3, CA6, EIF4A2, DGKA, NACA, EEIG1, GPR183, MT-ND2, RACK1, UCP2, CISD3, CARD16, HLA-F, CD3G, PARK7, PSMA1, TSPYL2, ANXA1, HSBP1, EFHD2, LAIR2, CLEC2D, HLA-B, FHIT, JAKMIP1, GBP1, CHD2, CHI3L2, RAB27A, MT-ND1, AKR1C3, ARPC2, LGALS1, FXYD5, STT3B, MAP3K1, BLOC1S1, VTI1B, MT-ND4, GPR171, PKIA, SH3PXD2A, MTSS1, DOCK9, SH2D1A, EIF3H, PIM1, LYRM4, IFITM3, CMTM8, TRABD2A, HLA-DPB1, GNG5, ARAP2, LIPA, ANP32B, TPT1, MARF1, SCP2, SWT1, GLIPR2, FCGRT, MAP1LC3B, FBXO6, ZNF343, TRA2B, EIF3E, ARL4A, TPST2, CDK2AP2, CMPK1, ATP5IF1, SPINT2, EIF3L, FCER1G, APMAP, NOSIP, MT2A, NDFIP1, HLA-DMA, GUK1, CRIP2, ANXA5, WHAMM, ABCB1, EPHX2, PPP1R18, MT-ATP6, DHRS7, PAXX, CCNL1, B2M, TRADD, NOP53, TMEM33, PASK, ZFP36L2, TIGIT, SMDT1, APOBEC3G, SELENOH, CAPNS1, CIC, COX5A, CD2, A1BG, SASH3, GZMM, GLRX3, PCID2, CORO1A, SUB1, ATP1B3, SERINC5, CD55, CEP78, CAPZB, SH3BGRL, PTPRCAP, SLC4A10, GSTP1, IFI27L2, ANXA2, BTG2, SVIP, PDCD1, BLVRA, NBL1, PSMA4, NAA38, AQP3, TSC22D3, JUN, FOSB, ISG20, ANAPC16, MT-CO3, UBA52, KLRG1, STRBP, EEF1G, BEX3, POMP, APLP2, LAT, TMIGD2, CD99, ST3GAL1, HSPD1, ARHGAP5, CTSA, NFKBIZ, CTSW, MRPL51, HSBP1L1, ADRB2, CDR2, HAPLN3, ABLIM1, PDK1, TTC39C, BATF, LEF1, MAL, CDC50B, USP28, SLC25A6, SERP1, PSMA7, SPCS2, NBEAL1, SPON2, CFAP36, HINT1, TRAT1, OAS1, CFAP95, C1orf21, IL7R, LDLRAP1, RNF167, TAP1, FKBP5, RUNX2, GNLY, HLA-C, NFKBIA, BEX2, DBI, S100A4, TSHZ2, SPART, H3C8, PSMA5, ACTB, TAF4B, ASB2, SUSD3, EEF1A1, CITED4, TMSB10, MCUB, AIF1, MT-CYB, HNRNPA1, EIF4B, IL6ST, SYPL1
Column: jciinsight-10-177373-s102.xlsx-CD8_Blood_shared_vs_non-shared-Differential_expression_DE_gene_analysis_of_cells_with_shared_verus_non-shared_TCR

Paper: PMC12220972 (part 4 of 4)
